Paper: PMC10641542
Source: Rummagene, which extracts columns of genes from supplementary tables. Genes are given as human symbols even where the study used another organism, and not in the table's order.

Column: main.nxml--Gene_name
Caption: and newly discovered reference genes suitable for intestinal tissues as identified through next-generation sequencing (**Table 1**)  Information of the 19 selected reference genes in this studyHMBSPPIATBPRPL4RPL5RPL13HSP10GUSBDNAJC24MRPS30HPRTAp2mPolr2bNelfcdATP5bALBGAPDHβ-Actin18s RNA
Genes (13): PPIA RPL5 HPRT1 ALB GAPDH RPL4 HSPE1 HMBS RPL13 MRPS30 TBP GUSB DNAJC24

Column: mmc2.xlsx-Table_S1-Table_S1_Primers_provide_information_on_19_selected_internal_control_genes_and_two_gut-specific_genes
Genes (15): DNAJC24 RPL13 MRPS30 PPIA GAPDH RPL5 HSPE1 CDX1 MUC2 HMBS GUSB ALB HPRT1 RPL4 TBP

Column: mmc2.xlsx-Table_S4-Unnamed_3
Genes (5): GAPDH RPL4 TBP HMBS GUSB

Column: mmc2.xlsx-Table_S5-Unnamed_3
Genes (5): HSPE1 RPL4 RPL13 GAPDH RPL5

Column: mmc2.xlsx-Table_S8-Unnamed_13
Genes (5): HMBS DNAJC24 HPRT1 RPL5 GUSB
